Paper: PMC11951062
Source: Rummagene, which extracts columns of genes from supplementary tables. Genes are given as human symbols even where the study used another organism, and not in the table's order.

Column: iovs-66-3-56.nxml-Table_1-Gene
Genes (5): CAPN1, CAPN10, CAPN2, CAPN5, TBP
